Source: Rummagene, which extracts columns of genes from supplementary tables. Genes are given as human symbols even where the study used another organism, and not in the table's order.

Genes (1418): CYB5B, IFT46, RAD50, BPNT2, WDR25, PSME4, PYGB, MRNIP, WDPCP, SCRN3, TOP2B, C1orf52, PSMD3, MRPL42, NHEJ1, LAMA3, MZF1, AQR, ANKRD34B, RTKN2, KXD1, SLC25A16, UBE3C, SLC9A8, ATG2B, WNT5A, PPP1R9B, TMEM259, KTN1, ATP6V0A2, REST, NEO1, HELLS, AAK1, TTC39A, MMS19, UPRT, SFSWAP, BBS5, EMC2, LPP, MAT2B, SPPL2A, COA5, UBE2E3, IPO9, SGK2, PSAP, GATAD2B, FAM111B, SLC20A2, SLC38A1, PPP4R2, SEC23A, CCND1, WDFY3, USP9Y, FAM120C, FAN1, RUSC2, PPFIA1, ELF3, CHST2, LRRTM4, TINF2, METTL13, ACTN4, IGSF8, ASAH1, PIGZ, WIPI1, PHF7, TXNDC11, FEM1B, IARS1, BHLHA15, DIP2A, EFCAB14, ZBTB25, RBM39, ERGIC1, NUP133, UTP20, PRRC1, STAU1, MAST2, CSNK2A3, COX7A2L, P4HB, QDPR, CBX4, ODR4, ANLN, GEMIN8, VEGFA, GMPS, IFT88, RPS15A, KNSTRN, UTP14A, SORT1, TXNIP, ZBTB34, TARBP1, SSR2, PROKR2, KIAA0040, AKIRIN1, TRAK1, LAMC2, TRIM8, SNX12, FOXRED2, ZNF254, SECISBP2L, DPH5, MAN1A2, RPL10, NF1, ZNF383, PRDX2, G3BP1, IL20RB, DIXDC1, SPOPL, GARIN1A, GPCPD1, PPDPF, ATP1B1, ACAD8, SNX25, MIA3, DORIP1, GTF2H2, ADK, ICA1L, PTPRU, ARL6IP5, FARS2, RPLP0, LYPD8, MTMR7, DHX35, RPS23, HES1, EIF4E, ACSL1, REEP3, RIT1, TMEM185A, PTBP1, TMCC1, TANGO6, UBE2E2, RPRD1A, SF1, CCNH, CHEK1, CDC42EP3, RSU1, SERP1, ARL1, CLASP1, FGD4, SLC38A10, SRD5A1, UNC50, UBA2, CRACD, REXO2, HS2ST1, DDX10, ATP5IF1, NR1I2, SCCPDH, RILPL2, GNG5, NBPF15, ZFAND1, HDAC1, RNF11, CLEC16A, CENPN, YWHAE, CHD2, LARP4, MNAT1, LPIN1, ATP6AP2, GNAI1, FN1, GTF2F2, SELENOI, FCF1, WDR11, MAGT1, SRP9, ACER3, SLC35F6, PPP1R2, ZNF101, DYRK1A, ZC3H13, ZMPSTE24, SCML1, HECTD2, NEK9, SEMA4G, BCOR, MME, ZNF407, NCOA2, ADCY5, MICU3, TMCO2, HPF1, NRP1, CLK2, MTG1, HNRNPR, MTAP, AHCYL2, SNED1, BRD7, CLASP2, SLC7A1, UBE3A, USP24, MAPKAPK2, EIF4G3, SAR1B, HNRNPLL, MAP2K2, MDM2, TAOK1, PTPN12, COL17A1, EDEM1, LCOR, BNIP2, TMBIM6, RPP40, EPHA6, INTS11, MIOS, PCYT1A, MSL1, USP3, CERS6, BEX5, CACNA1D, TJP3, PLEKHG5, SLC39A9, EIF4E3, CASK, NBEA, ATP6V1A, MYLK, PRRT3, EIF5, MPHOSPH8, DUSP2, C9orf72, ZNF711, GRB10, HAPSTR1, PABPC1, CD180, SDCCAG8, ARHGAP29, HMG20A, TMEM135, BAG4, BPTF, DRC1, GPX8, HDDC2, ELMOD2, C1orf174, RPL15, CCNI, ZNF678, ANKRD10, MTUS1, CENPA, FYCO1, PIN1, KLHL3, UBE2K, KRTAP5-1, SIRAL2, LY6G5B, SEL1L, MLF1, NADK, DIO2, SMYD2, CD9, SLC38A2, EPB41, MSH3, LRBA, MAP3K1, IQCE, RRAGB, HMGXB3, MACIR, ARK2C, TPPP, SLIT2, CCDC6, RNF111, APPBP2, TRPS1, SMIM28, CLK1, MID1, OXCT1, SRPK2, GBE1, FRS2, ST3GAL1, MRPS35, INPPL1, KATNAL1, POLR2A, NIN, LIPA, TPD52, ZDHHC23, MTHFD2L, ADD1, TRAPPC13, ABLIM1, NUTM2A, NFXL1, LSM11, DNAJC3, CD164, FBXO4, ATP6V0A1, LAPTM4B, CPNE1, NDUFB11, ANKMY2, GLIS2, MAPK14, PDS5A, ERI3, LUC7L3, ACKR4, NRG3, PKN2, ELOVL6, SLC41A1, DOP1B, ANKRD11, SLC66A2, ADRA2A, TAX1BP1, AP2M1, OGT, VGLL4, CNOT4, ZNF84, PCBD2, SIMC1, ZNF236, VEZF1, ITSN1, MACROH2A1, ID1, RPF2, GPALPP1, INTS10, PNMT, GPI, TAB2, FRYL, PACRGL, CSNK1A1, NUP205, CMC1, MARK2, TIGD2, ARGLU1, SLC35E2B, STAG1, KCNMB3, TBL1XR1, SLC25A24, SLC19A2, SUB1, MLLT1, EGF, RACGAP1, GLYR1, DOCK4, ABCC11, EDEM3, ZNF787, AASS, CYRIB, ARFGEF1, INTS8, RNF10, CLCC1, NDFIP1, IFT38, ARPC4-TTLL3, MGST2, ZNF680, NUDT12, KIF5B, ATP6V1E2, FLVCR1, CANX, GRHL2, DAP3, ID3, NSD1, CEP164, PPP3CA, RDH11, MRTFB, CTR9, NCKAP1, RASSF5, ROCK2, MPRIP, SUN1, LITAF, MFSD1, TOR3A, TUFT1, NEBL, NKAIN3, UCK1, TEAD1, OTUD7B, ATRX, TMEM67, DMXL1, VPS4A, PRRT2, FAM50A, WDR41, MICA, APOBEC4, NHLRC3, NSMCE2, PTPN11, HNRNPH1, AKAP6, NIPAL2, ZCCHC7, ATAD5, NLGN1, MED21, GK, E2F3, CFL1, VPS13C, LAMA5, TPD52L1, KIAA0232, PDZRN4, CHMP2A, FAM177A1, ARHGEF9, OR2D2, TM9SF3, AFF4, SLC16A14, MIPOL1, ARMH3, TFAP2E, ENAH, PHB2, ILF3, MRPS25, LANCL1, PHF14, CCAR1, MIER2, ZFYVE16, DUSP14, MKKS, PPP1CC, RAB42, ARHGDIA, CTNND1, ATAD2B, SCP2, CLK4, CCDC18, YIPF2, SDE2, MYO19, UHMK1, PCGF2, DCTD, DIAPH1, FOXP1, ALCAM, TOMM20, SQSTM1, MEF2C, ATP2B1, ZNF639, PUS10, MAT2A, TENM2, FOLH1, NFKBIZ, LCLAT1, AGRP, SREK1, CGGBP1, RALGAPB, G3BP2, LEAP2, SYF2, UBL5, SSR3, RPAIN, UQCC5, TENT4A, OVCH1, DOCK1, NDUFS1, C1orf21, CIMIP6, MROH1, SNAP91, HP1BP3, SLC35A5, IGHMBP2, NADK2, WAC, ZNF527, YEATS2, SDHC, TRNT1, NAA25, DLG1, COPS8, LUZP2, TRIP11, MAP4K1, SPPL3, HLTF, CLN8, FZD6, RANBP2, ARID5B, AIFM1, SERPINI1, UBXN2B, DCP1B, STAM2, H2AZ2, CBFA2T2, CIRBP, NCOA4, AGO3, PBRM1, SH3BP4, LYSMD4, TDRD3, FBXO5, TMC5, TAF15, TULP3, LDAF1, LRPPRC, AASDHPPT, SYNJ1, LIMK2, RCC2, PPIP5K2, ANKUB1, TMEM106B, SEC13, DBT, PRCC, HNRNPA0, FUCA1, PPP6R2, KDM6A, ATP2A2, SKI, AMD1, DUSP16, TNPO1, EIF2S1, ZNF184, LRIG2, NFAT5, PXN, GRAMD2B, IL17RB, CMC2, SEPHS2, AHRR, SLC35E3, GPR55, CKAP2, IPO8, KSR2, WASHC3, ZSWIM9, GSTM3, VAV3, HOGA1, NSUN2, TMTC1, ELAVL2, RNF180, BAZ1B, ERN1, HOXA9, TFRC, TSEN2, DGKI, STX12, CDKL1, SLC4A7, TNFRSF10C, NXPE3, AP5Z1, ANAPC1, UBR5, CHMP4B, SERINC5, HIF1AN, SLC30A9, RCOR1, ZFAND5, BIRC2, MPV17L, TMEM120B, TTC17, PPP1R21, TNKS, FTH1, SCOC, ARMC8, BIRC6, SLC38A9, CCDC179, HADH, NDUFA9, AQP1, SOX8, COX11, TMF1, RAB10, FPGT, PSMA1, ARHGEF7, LAPTM4A, PPP5C, UBA5, TSPAN9, SEMA3C, MTA1, STK38L, NEMF, AP1AR, ERC1, TOP2A, EXOC7, PPIG, EXOC1, CHST5, HOXB13, CHD9, JAKMIP3, RCBTB1, KIF16B, FAM174A, FBXL5, ATF7, ZMYM2, DIP2B, ABCG1, CKAP4, MYO1C, SGPP1, CUL5, CTSB, MFSD11, VWA8, SKIL, ITGB1BP1, SCFD2, SMIM29, IMPA1, METTL5, CFD, MACF1, TUSC3, CDKN1B, APBA2, CCS, MTHFD2, CMTM6, RNASET2, ATP1A1, MSI2, CHST15, MAU2, ZNF577, SERINC2, POLR3E, LASP1NB, FNTA, NBPF8, ZNF618, PARP1, SNX27, TRAF5, SCAMP1, FKBP1A, HACL1, SRGAP1, REV3L, TADA2A, PCSK6, VPS54, PDCD6IP, EIF3A, AP3B1, SLC39A14, YAP1, GK5, PTPRF, GM2A, WDR13, RNF144B, BRF1, TNFAIP1, BARD1, TOR1AIP2, CD46, RFT1, PAFAH1B1, HGSNAT, VPS26A, CFAP97, GART, RTN3, GRK2, BCKDHB, STK4, POLR2B, EPAS1, GALNT2, CPEB4, CDK14, SACM1L, GRAMD1A, TIMM17A, DMXL2, RWDD3, SEC23B, DNAJB12, PSMD6, COG6, MCCC2, GTF2IRD1, SPG21, CLOCK, DPYSL2, LATS1, BANP, FITM2, CST7, PATJ, SPG11, MTMR12, MCCC1, SDC2, FAABTP, NUPR1, UBE2Q2, VPS37B, POMGNT1, LNX2, PXYLP1, TP53INP1, MORF4L1, TOB1, CBFB, CARS2, GATA2, RHOB, NUP43, ZNF595, TENT2, COPG1, PPP2R1B, PSMD12, ACTR3, ENSA, MRPS31, UGDH, AARS1, R3HDM1, SARAF, PSPC1, MOCOS, SLC71A2, LRP5, AHNAK, DISP1, RAP2A, RAB11FIP3, ZRSR2, ERO1A, TSPAN14, BMS1, ZC3H7A, TPM4, NRAS, CFAP44, SLFN5, ATP9A, WRAP73, GOLGA7, NABP1, USP32, TSC22D1, TRIP13, KLKB1, ZFYVE27, KCNK1, TNRC6A, ARHGEF12, TPRA1, CAMLG, XPO6, CREG1, LARP1, PEX19, LLGL2, PRP4K, NPC1, H4C8, ITGB3BP, RNF145, NAA15, SNRPA1, NXF1, ZNF432, LMAN2, NAPG, KCNMA1, ARPC5, SYNE2, UBE2H, CREBL2, RBM7, CDON, CCNG2, MST1R, THEM6, EXTL3, CEP192, PIAS1, RPL5, PHF3, SH3PXD2A, TAS2R13, TRIM45, GARIN2, CALM1, CABIN1, ACO1, ZNF133, RBBP7, MAPK9, ZC3HAV1L, ZFTA, HECTD1, LARS1, L1TD1, AP5M1, NEK2, STS, ETV6, FAM107B, RNPC3, GAS2L3, TBCE, INPP5K, SLC26A1, AASDH, TMED5, HNRNPC, MIER1, ATF1, PDCD6, MIER3, MIS18A, PROS1, TC2N, NOP58, PGM1, PCF11, PIK3R3, TSPAN15, PACS2, CYTH3, ZNF280D, CLSTN1, ALG10B, ZMYM5, ZNF146, CATSPERB, PRKAR1A, MON2, ZMYM1, TK1, EVL, AP1G1, DCUN1D2, GOLM1, MDM4, FAM177B, TRAM1, C17orf58, EPHX4, LUC7L, HTR2A, CC2D2B, NMT1, SACK1E, BRIP1, CHD5, FNBP1L, KCNS2, ARL8A, PRR16, YWHAZ, BKGD, CNIH1, FAM117B, FAR1, AFG2B, NFIC, DAZAP2, S100A11, TAF1D, ECHDC2, KPNA6, LSM1, PON2, GDAP1, MAML1, ZNF703, FLT1, RNF187, AKAP8, DNAJC10, ENPP1, ESRP1, CCDC47, GSDMB, FBXL17, ATP2C1, MARCHF6, TGFBR3, PABPC1L, U2SURP, COG3, GLS, CLEC3B, KCNAB2, PGD, ETFA, HLF, SPCS3, PAFAH1B2, RBMX, GLB1L2, LMNB1, AHCYL1, ITM2C, PHF21A, ARHGAP12, SLC25A36, KMT2C, TLE1, MRPS30, AKNAD1, CRAMP1, LMO4, VPS72, ZNF841, GTF2E2, SLC44A3, LRRC59, AGAP1, GNL3, CUL1, TMEM245, PLS3, RASA2, CREM, ITGB1, TMEM63C, KHDRBS3, PDZD2, LIPI, CNIH4, CMYA5, ADGRG3, ATRN, ST14, CTSA, CDC42, PFDN2, TMEM163, BZW2, EIF4A2, SLX4IP, RPTOR, C1orf54, UCP3, NKTR, BTBD3, XYLB, ENDOV, PDP2, MLLT10, DDX3Y, GSR, PPP1R3B, RABGEF1, DCBLD1, TTC3, ATG101, KANSL2, MATN2, IL13RA1, TOR1AIP1, MCUR1, CDK19, RBM3, DUOX1, JUN, MTMR3, PSD3, RGS12, CPEB2, B3GALNT2, BORCS8-MEF2B, RAB11A, ADGRV1, ACTG1, IRF2BP2, GULP1, SMYD3, SAMD12, CAPN2, TIGD3, LYRM1, ATP9B, PRPSAP2, CHTOP, RANBP17, SPTSSA, NBPF12, ANKRD26, EFCAB5, SULF2, EIF4B, ZNF644, GIGYF2, KITLG, OVOL2, NUP160, PRIM2, PPP2R2A, ABCC5, TOMM70, BRPF3, NASP, TRMT11, HNRNPA3, CCDC7, MYO9B, PTEN, RPLP1, SERPINB5, ZFP30, SFMBT1, COQ2, IFT81, KCMF1, TRAPPC6B, NEK7, PTPN23, ZNF431, SETD2, SEC24C, SSR1, CRIP2, FLNB, EFR3A, NIBAN1, RBM15, TMEM33, ZNF274, NDUFAF6, LNPEP, NLK, NAB1, DCP2, WDR27, SRP19, DDX47, LEPROT, NRBP2, PTTG1IP, CAMTA1, EML1, TMEM63A, PPP4R3B, C1QBP, GHITM, GPA33, HSPA9, JPH1, NDRG2, MEF2A, GANC, RBM47, ADAMTSL3, PIK3R1, MRPS27, TMEM121B, ABR, SELENBP1, OXTR, PTK2, TLX3, IGF2R, LARP1B, PARP9, SUPT16H, CAND1, NAALADL2, GLYATL2, TIMP2, GATAD1, KHK, GSG1, ANKRD13A, ZNRF1, FBXO11, EPS15, AGPAT3, SLC33A1, SLC6A11, RPL37A, GCFC2, DNASE2, RAB21, PKM, CENATAC, CTNNA1, BTG2, SLC3A2, CAPN13, RALGAPA1, ATP6V1D, CEP350, NDST1, STBD1, TPM1, TM9SF2, WDR75, PRKDC, TIMMDC1, ZCCHC4, HERC4, NTNG1, ASCC3, PPP1R12A, GMPR, ATOX1, RHBDF1, MAPK1, CCNL1, TBK1, DEPDC1, SS18, SMAP2, DESI1, SHTN1, SCARB2, DNAJC6, MYZAP, SH2D4A, PRMT7, HGFAC, MFF, LDOC1, ZNF462, MRPS6, C20orf96, RALB, MYSM1, CHM, SLC9A7, FXN, ZW10, APCDD1, RBCK1, HNRNPU, EXOG, TMED7-TICAM2, KIAA1217, CEMIP, USP33, HSD17B4, ATP2C2, LIMCH1, CBX5, RPS6KA5, SLC25A37, DIAPH3, CAMK2N1, BCAS3, MGST3, RTN4, GNPTG, GRIN2C, EFNA5, STIM1, TBC1D26, TKFC, ANKRD17, CD47, KDM5B, RAD54L2, XPOT, LDLRAD3, TFB1M, FUBP1, USP31, NAXE, PEX2, GNS, TMCO4, OR8D1, ABCD3, NEUROG3, PRKAA1, HEXB, PDIA4, RNF130, G2E3, CDAN1, EP400, CSMD1, FAF1, NIFK, VPS13B, EIF2A, SUZ12, SLC39A8, CA12, ZFYVE1, SLC35D2, TMEM43, C5orf24, MLF2, PPP1R12B, AR, TPRG1, DECR1, WDR91, USP54, MINDY3, CCDC66, SVIL, SATB2, FAT1, DMRTA2, PAPOLA, ANP32E, SORL1, GPR52, ZNF784, CCNG1, TRAPPC10, NAA60, RAB7A, ACTR2, GLO1, MAP2K4, TMEM127, RANBP3, NUCLEOLIN, DNAJB11, PRKD1, ENC1, NR2C1, PPM1K, CPE, LNPK, ARF3, IDE, PUM1, DOCK5, ZFAND3, DNTTIP2, RPL27, CDHR3, GADD45A, PGAP1, FTO, IL6ST, THOC1, AVL9, MTG2, NDUFV1, SAMD14, C1orf74, EDEM2, SH3D19, CNGA1, TLK2, SMCHD1, AS3MT, HNRNPH2, PRKACB, ERCC3, QKI, SEPTIN11, IQGAP1, BMPR1A, NOP53, PPP6R3, CDC42SE2, SUCO, RCC1L, DCK, SCMH1, CHMP7, NISCH, CCDC39, PXK, LYPLAL1, EPHX1, ZNF700, CROCC, TP53BP2, SOX4, ZMIZ1, CSDE1, NET1, LSMEM1, GAREM2, CWH43, CTDSPL, ZFP36L1, POLR3A, MYRIP, EXT2, WDR89, WDR47, USP34, TSPAN8, ZNRF3, TARDBP, ORMDL1, TRIM24, GOLGB1, CSGALNACT1, CPS1, ZNF587, ABHD17A, PCID2, LARP4B, TMEM267, ARMCX3, SLC16A1, ABL2, MTMR6, UQCRB, GALNT10, CSNK2A1, FAM111A, ZBTB44, TRAPPC11, RNF128, JAZF1, CDYL2, SETD7, LZTFL1, USP15, SLC11A2, CEP72, TSNAX, PIK3CD, PDXDC1, FAM193A, PDS5B, ACTRT1, N4BP2L2, TUBGCP3, ANKRD40
Column: mmc2.xlsx-Table_S6_Hyper_ψ_DARO_vs_WT-Unnamed_1

Genes (1523): SLC39A6, ECPAS, TRMT10C, CDC123, CA1, IKBIP, WDR53, PIKFYVE, EBP, PHB2, ARF6, STXBP5, ARL8B, RELCH, TRA2A, ZNF611, PIERCE1, IRF5, GNB4, RAD23B, RASEF, TRIM8, FKBP1B, SURF4, USP31, RPS24, NOL6, IMMP2L, LAMP2, CA3, PDS5B, EBPL, GRM2, SUPT5H, KIDINS220, TUBGCP5, UBAP2, CCT5, GPR161, SMG6, PUDP, TIRAP, ALG12, RPL22L1, SAFB2, NME5, CRTAP, METTL5, RALGDS, STK39, YPEL1, CRLS1, FMNL2, TENT4A, SF3B1, ATP6V0D1, DVL2, SETMAR, UTRN, CCDC138, GRIN1, PLEKHH3, RTN1, UBIAD1, TFAM, NR2E3, OCIAD1, UPF2, PSMB7, FOCAD, SLC35F5, VPS54, NANS, PSMD8, EFTUD2, GXYLT1, MOV10, FAM186A, GMPS, EPB41, DTYMK, TSEN34, MECP2, SMARCAD1, CLTC, MTG1, MAP1LC3A, TES, ABCF1, SRRM1, ILK, EID1, TAF11, FRRS1L, RBX1, PIGP, SUCLG1, SEPTIN2, SCRN2, ZSCAN21, GTSF1L, MNT, PLEKHB2, AASDHPPT, SLC30A6, LAMA3, CCT2, GMDS, NR1I3, CRACD, MLANA, PPIF, FLVCR1, PELO, MRPL49, BRD2, AK7, MLF2, CAPN13, YBX1, PCMTD1, DHRS7, NAP1L1, PARG, C1QBP, RIF1, COL4A5, ZNF84, OGDH, TRIAP1, NECTIN3, UBR5, LCP1, NETO1, SMIM9, PYM1, ZFAND4, NDUFS4, SLC36A1, SLC71A2, HPN, OST4, RPS6KC1, PPFIA2, RMDN3, LRATD2, DSTN, SRRM2, TULP3, ABCC6, PTPRJ, RRM2, AHCY, MCFD2, DDX1, ARLN, SUZ12, REEP5, STRADB, CDK2AP1, VILL, ALG8, G6PC3, CTSA, HSD17B6, PDZD8, PEX6, PGD, TXN2, UHMK1, PPP4R2, ASH2L, ACACA, ENAH, DPM1, DLG3, EIF3A, MTREX, SSX2IP, FARP2, RBPJ, CYREN, CCDC57, USP33, MAP4K4, ELL2, SMLR1, DAD1, RPS19, PRUNE2, NABP2, TTC6, ZFYVE26, PMEPA1, TOP2A, TRPM8, RFWD3, NIF3L1, POLDIP2, DKKL1, ZNF273, GMCL1, INTS14, BANF1, HECTD1, FBXW10B, DTNA, AKT1, HAUS1, LRRC39, CDIP1, FKTN, SNAPC5, YJEFN3, USP6NL, ANP32A, CNDP2, KLK2, MRPL17, LAPTM4A, MRPS21, RMI1, ABCC4, UVSSA, ZNF143, YTHDF3, FZD1, SMCHD1, RAB5A, KDELR2, CUL1, CUTC, NKX3-1, VTA1, RPN1, AKIP1, CALCRL, TPST1, FDFT1, AIRIM, ADIPOR2, LIMK2, ARHGAP5, SAP30BP, FAM174B, KIAA0930, EXOSC6, DHX35, TUSC3, INSIG1, PCID2, TNFAIP1, ZNF217, CAND1, YY2, GUCY1B1, MSMP, ELAVL1, ZWINT, ALDH9A1, C20orf203, MAPK9, DYNLL1, GRIK2, PTCH1, CDIPT, INTS15, CALD1, FBXL2, GPT2, UBXN4, GNB1L, MTHFD1L, SEPTIN9, RMI2, SENP3, CDADC1, HDAC7, NDUFB11, NIPSNAP2, NAA15, ANAPC5, NPM1, BRI3, GFER, SIDT2, RBM25, TAF2, CNIH2, ENTPD2, PHF5A, WDHD1, MCM5, DCAF12, MNMIP1, CTDSPL2, MAD2L1, PEBP1, NUP58, EXOSC7, MON2, KPNA2, KCNH8, THOC5, NALF2, HHIPL2, PTDSS2, PLRG1, BET1L, ZC3H13, STXBP1, GRIFIN, C1QTNF9, NDUFA1, DROSHA, C1GALT1C1, TOPBP1, MAPK8IP3, PRPS1, TIMM8B, ELF2, SAV1, PGAM1, GEMIN5, ANAPC7, ADISSP, TXNDC12, CIAO2A, SETD1A, C5orf15, MTRR, SNRPA1, SFI1, WIPI2, PRKCI, SCARB2, STIM2, ZNF81, POLR2E, CEBPZ, DTD1, ANAPC10, ACLY, PAPOLG, RPL10A, MTPN, MATR3, SNX2, MSH2, MYH10, EIF1AY, AGPAT5, FAM209A, CHSY1, IFFO1, HNRNPR, KCNS1, MRS2, DHRS4, CDK16, ERVFRD-1, CPNE1, DIAPH1, H2AX, MRPS25, TTC27, EEF1AKMT1, CRYBB3, SKP2, ZBP1, MICAL3, PEX26, ABCC1, PDZRN3, PABIR3, RPL24, MCM4, TUBB, RBM24, ITPA, PSMD10, SON, DDX55, GTF2F1, NAA60, ASCC2, PALS2, SLC25A3, ROCK1, LPP, ING3, ARL2BP, SEM1, GPR179, MIPOL1, MCM6, TACC3, CDKAL1, PDAP1, PARP1, DYNLL2, ITPRID2, SLC4A4, POLR2A, PLEKHB1, POPDC2, MPHOSPH10, SLC30A9, RALGAPA1, AFF3, RTRAF, TNFAIP3, TMEM177, THOC7, GMNN, CTNNB1, SLC39A4, BBX, GPR158, SNRNP200, CYTH3, SDCCAG8, SPR, MTCP1, RPLP2, MTRF1, HPRT1, ANLN, MRPS24, NDRG3, FASN, COPS7A, IMP3, MAPK6, ARIH1, KIF1B, SNX30, AP1M1, ARHGAP21, SENP1, ZNF229, ATP5MC3, USP47, NEDD4L, CNP, SPG21, DRC1, PI16, FDPS, COL12A1, CCDC179, RFC3, WDR36, ANKH, CIRBP, BUB3, STXBP4, HSBP1, TMEM240, CYRIB, DGKH, GCAT, PEX39, NOL10, CRKL, KIFBP, DSC3, AIMP1, PRPF4, KRABD2, KLHL20, AIFM1, CDS2, ACAT1, WNK1, STIP1, CTSC, PSAT1, RIMS1, ANKHD1-EIF4EBP3, SLC29A1, TJP1, FUCA2, ROGDI, ALG13, MND1, CFAP52, RC3H2, ZSCAN18, PSMB5, ZMPSTE24, NADSYN1, ELP6, ZC3H7A, TIAL1, DNAJA1, ELK1, LAT2, TTC31, DBNL, RXRA, FIS1, BID, CPSF7, C9orf152, FYRD1, USP3, MMD, UBE4B, IFT38, BBS10, PSMD4, NOLC1, NFIX, KAT6B, SCFD2, ERG28, ISY1, MTFMT, ULK2, MADD, SIK3, TTK, SLC24A1, H2AC17, CAMTA1, SPIN4, NAGA, GRB10, NFATC3, EML4, ATP2C1, H4C9, DDX10, NOP16, RNF220, DOCK7, ELOVL7, EXOC3, DBI, ZBTB37, CA13, ZDHHC12, ALDH3A2, FARSB, PNLDC1, SOCS7, SAMD13, RRBP1, GALNT3, APLP2, GDF15, RALGAPB, GEMIN4, CHCHD6, LSM4, AAAS, ABHD3, CYP26C1, THEM4, PRPF8, LPGAT1, POLD2, HDLBP, HSD3B7, AIFM2, GOLGA5, HMG20A, SCYL3, MMS22L, STX17, POMT2, GABRB3, CEP95, PCMT1, HSF2, EEPD1, ZMYND11, COPB1, DYNLT3, UPF1, C7orf25, CASS4, B3GALT6, NIPSNAP3B, PPP2CA, CCDC86, PSME3IP1, GCC2, DDX50, BAAT, RAD51B, DRP2, TEFM, URI1, FECH, EIF5B, ANP32B, CHD1L, CHMP4B, EFNA5, HSPB1, C1orf116, RABGEF1, DKC1, SLC25A37, YIPF4, FOXA1, UBE2D3, NQO2, MRPS27, S100A11, CLASP1, CDCA7L, LRRFIP2, TMEM138, SMARCA2, ALDH3B2, GSPT1, SMC1A, UBE2F, HCCS, TMPRSS2, NDUFA6, PSD4, SCFD1, PDCL, CDC14A, XRCC6, LRRC7, FOXRED1, RRP1, CTBP1, GSDMB, RPL36A, SREK1IP1, PLPPR2, GRB2, TOP1, LYL1, HMGCR, DEK, NDUFB4, MARCHF7, FIRRM, METTL2B, TMEM126B, EXO5, LMNB1, PDIA4, MAP7D1, POM121L12, SIRAL1, HNRNPF, RAF1, GPR107, LRIG1, FANCI, UBFD1, ALDOC, RNF114, PPP6R2, CAPZA2, REV3L, ZFYVE21, RPE, CTNNAL1, PLEKHG7, SRP68, HACD2, CCDC28B, TOM1, CPA6, OSTF1, HMBS, UBQLN1, RBM34, UNC80, MRPL51, FAM53A, PLAC1, ZNF730, HOMER2, ATOSA, NSUN4, SNRNP27, PLXNB1, FKBP4, LPIN1, HEATR5A, SYNGR2, STAU2, NACA, TUBA8, CEP350, VIRMA, HSP90AA1, MRPL41, CCDC88A, TNRC6B, BRD10, C1orf122, SEC24A, SCNN1A, SEC23IP, CDK8, LARP4B, RBIS, LRBA, SLC11A2, FBXL4, PSMB4, OGFRL1, RPL17-C18orf32, SMC2, OGA, KLK3, NOB1, RNF34, WDR37, ZNF551, SETD4, NOP10, RAC1, BRK1, CDK12, CEP55, ASPH, DNAH7, SLC7A6, NCOR2, EPB41L5, CLK1, CDK5RAP2, GBA1, TUBB4B, TSSK6, MEPE, PAPOLA, NT5DC4, UHRF2, TMEM14C, DEFB116, TLK1, TNFRSF19, SPRTN, CLNS1A, SLC43A1, GBE1, CD2AP, PTPA, PRKAR2A, NIPBL, VSIG10, STMN1, GPR88, ASRGL1, ZFHX3, CLDN3, PPP1R10, CDK10, CUL4B, LIN37, ZWILCH, RPS17, UBE2E2, RBM14-RBM4, ASPM, ZNF548, PSMB3, PARP11, STT3B, TUT1, RAD54L2, TPD52, UTP11, ZNF100, HDHD2, CBY1, TJP2, CDC6, SUMF2, COX7A1, STEAP2, SLC1A4, MTF2, VPS13A, TAOK1, UBL7, ABHD2, MED18, NUAK2, ADORA2A, PPIA, PRPF40A, DENND1A, PIGV, BIRC5, LRRN3, CBX3, CEP43, HPS5, PLCG1, BTAF1, TBCEL, ECH1, DUSP9, GAPVD1, C1QTNF6, FGFRL1, MAP7D2, GCN1, EARS2, LIMD1, IPPK, KLHL10, CASC3, GULP1, DCPS, CCT4, ABCB6, APEX1, HEATR5B, TMEM42, SLC37A4, C16orf95, MRGBP, OTUB1, ASCL2, POLE4, GPI, SLC37A3, GRAMD2A, YAE1, PSMD1, NFE2L1, CYFIP1, TMEM14B, FAR1, TXNRD1, RPS15, FRMD7, EPHB4, FBXL17, SPTBN2, TMCC1, ZYG11B, ACTR2, EPN1, PQBP1, MBLAC1, HIRIP3, SLX4IP, CUTA, PKM, MPHOSPH9, AFG2B, HSPA8, SELENOP, FANCD2OS, SMCR8, SERP1, MSRB2, GLB1L2, CD300LG, CCDC181, CLEC2L, GABPA, HMCN2, CRNKL1, KRT10, OPN1SW, MYLK2, WRNIP1, ATP2A2, TRAPPC3, SUDS3, PCBD1, EHMT1, TULP1, MAP2K5, NUDT1, RLBP1, RABL3, RPS6, RSRC1, FBXO10, COIL, MEMO1, PDE9A, NIPA1, UBE3A, NUSAP1, FAM8A1, NDUFS1, CCDC13, SH3BP5L, SMARCC1, SNX7, FAM228B, PRAM1, DOLPP1, NCOA2, FAM120A, FASTKD4, CLDN12, ATF4, MPDU1, DERPC, TMEM18, DCBLD1, NFRKB, ADGRL2, LRSAM1, ALOX12B, ARHGEF4, ATP5ME, TMED4, RBBP9, WNK4, PLXDC2, GTF3C3, ROPN1L, CFAP69, PLA2G12A, STAG2, FAM234A, CCDC88C, MYCBP2, ZCCHC10, CTAGE9, RSL24D1, IFT74, EHF, ATPAF1, GART, TUB, SMIM41, SF3B6, MOB3A, ZBTB16, CDC42BPA, SMAD4, SOCS2, NTPCR, SETBP1, UBR7, COX14, ZMYM2, MIMS2, COMMD10, PSME4, SNX14, FBXO31, KCNN2, ZNF785, CDC45, SPCS1, CLN5, NAA25, C6orf62, KIAA0232, FSD1L, ZBTB33, RPS14, PRIMPOL, SYPL1, DYNC2I2, MCM2, TMEM201, SMIM29, CS, SH3TC1, MAP2K1, TBX3, MFHAS1, AHSA1, SLC30A4, VPS13B, PHC3, ARHGEF9, RETREG3, CETN2, MED4, MRPS26, SLC25A17, GIT2, TIA1, HENMT1, CDK4, CSTF1, CAPRIN1, MANEAL, ALKBH1, ANKRD12, MANSC4, ATP13A3, ATP5PB, TIMM8A, AMBRA1, STAT3, ERH, WBP2NL, RALGAPA2, FGD2, LZTFL1, ALKBH5, PROSER1, RNF112, MSI2, GTF2E2, IDS, ACTR3, ARHGEF7, EMSY, PRAME, PASK, MAP3K12, GHR, ADCY10, TMEM106C, ZFP64, MAPKAP1, XPA, KLHL22, COPS3, TSGA10, PPFIA3, ANGEL2, EMB, PSMD12, TET1, POMT1, CKB, ALDH18A1, KMT2C, USP15, YWHAE, PRRG4, PLPP1, OGN, SSR4, PFKP, ATG16L1, NUP210, TMTC2, AREL1, HSPH1, MCTP2, SDHB, LLPH, MIB2, POLR3E, PHLDB1, TM9SF3, XPO1, RAB33A, BAG6, PABPC4, SNX1, STAG1, ASF1B, DNAJA2, MASTL, CRELD2, ARSG, NPM3, LCOR, CNOT10, VARS1, DYNC2H1, KDM6A, RER1, RPL10L, SBDS, ACAT2, SDC1, THNSL1, CAB39, NIBAN2, NVL, UBAP1, SKP1, CLDN4, CYCS, ATP1B3, UCN, RBM17, DAP3, SLC25A26, MORF4L2, SPDEF, GNB5, PWWP2B, PPIL1, RPA1, HACE1, SIX4, SPSB2, MRPL3, ADSL, CSTF3, TOMM6, TRIR, IFT20, REEP2, SNAPIN, FADS1, ATP5F1B, TTLL12, UTP14C, SSU72, ZNF680, MRFAP1, AEN, IL6R, ST14, HSPE1, GANAB, ZNF587, NIP7, ATP2A1, NUP62, RNF8, CYP2R1, IST1, TEX10, CMBL, NARS2, MCM7, ALDH1B1, CD81, SUB1, DCAF6, QRFP, RBM14, SLC38A1, NCOA1, PSTK, SPIDR, MARVELD1, GOT2, AVL9, WDR74, TEX53, C11orf58, AOPEP, RBM48, FAM161A, RPL35, HYAL2, SLC6A5, ZNF772, ILF3, ARL13B, GNL2, BNIP3, ENGASE, HNRNPU, THOC2, SLC6A4, MIPEP, STX1A, PRPF19, SERBP1, DHCR7, RALY, PGK1, DNTTIP2, PODXL, MRAS, RASD1, RPS6KA1, KIF18B, C9orf43, DHX36, ABI1, SLC20A1, MRPL24, PTCH2, RPL35A, NCAPG2, NSD2, DRC4, STC1, HOGA1, SIVA1, DERA, TOLLIP, MBOAT2, CDK1, DFFB, AMZ1, PTP4A1, CNIH4, CNOT12, ENOPH1, ADK, CENPH, RIOK2, ZBTB38, MICU2, OIT3, RBM15B, ZNF429, SREBF2, ESCO2, FAF2, PSMC5, DEGS1, NUP42, ZDHHC13, LRRC58, ADAM17, LRP8, THOC1, STYXL2, SUCLA2, YLPM1, INCENP, GLYATL3, FOXJ3, AKT2, QSOX1, ZNF468, CENPW, PARVB, SRSF1, TMEM39B, HOXC12, MED15, MYH7B, PIGM, RHOU, BBOF1, NUP205, DRAP1, CLEC4A, HDHD5, PCNX4, STRAP, NUDT16L1, LEO1, RPP14, TANC1, STRC, UBC, PRDM10, VIL1, UQCR10, FHDC1, FZD5, VAPB, TPI1, GALNT7, TRIM68, CFAP126, CHRAC1, SEC61G, TUBA1B, BRMS1, COL14A1, GAK, IMPG1, NPS, PRKDC, MRPS34, COQ3, SIL1, LARP7, TFDP2, CDCA4, MCCC2, SLU7, PSMG2, CTSB, FBXO7, MYO1A, ACAD10, SLC7A8, RUSF1, ZNF654, CHPT1, USP34, TUBA1C, MISFA, AOC2, MIOS, ESRP2, ASXL1, ZDHHC7, NUP37, SMC4, CCT7, ORC5, DHRS7B, CNOT3, CST7, C9orf153, BMPR1B, TUBE1, ZCCHC7, ZIC2, CYB5B, CRADD, GPC4, DPYSL5, MGME1, PTH2R, PLEKHM3, AURKB, YDJC, SKI, SNRPD2, CCDC12, SHANK3, SH3BP1, RFX7, SPMIP1, PSMA7, TXLNG, OXSM, NUDT4, MKLN1, HACD3, KDM1B, RHOT1, MTHFD2, SRBD1, CEP170B, NCAPD3, GOLGB1, POMP, CP, CCDC50, COX11, GUSB, BAZ1A, IPO7, TRA2B, TTC5, CASD1, EEF2KMT, CPB2, LRRC41, SMPDL3A, ZNF513, UBE2N, TFPI, FBXO25, KDM3A, TSPAN13, RPL39, SEC61B, CRIPT, DCLK2, TCP1, SETX, LDHC, TANGO2, GSS, SLC17A9, TRIM35, ZNF320, NUCKS1, ACTL6A, NOC2L, OTULIN, EIF3B, SENP2, TPM1, NAAA, HIF1A, CKAP5, GNS, GC, HSPA14, NETO2, FAM131A, D2HGDH, ATM, ACTB, ZNF275, LYRM1, ZMIZ1, CANT1, PPP1CA, SLC71A1, KLHL11, NSF, CSE1L, ZNF362, TM2D1, RBM6, PPP4R1, GLCE, PPM1B, MYB, CALM2, ZNF750, WDR77, FADS2, METTL2A, SNX4, DDIT4, BANP, ITGB1BP2, WARS1, CCNL1, NUP93, MRPL9, COLGALT1, CSPG5, SORT1, BCAP31, GTF2A2, PLA2G5, NDUFAF5, COPS7B, LAMTOR5, VPS50, NUP214, MTRES1, SNX6, GGT1, PGAP2, SAP30, ABR, GORASP1, SMDT1, TMEM245, SDHAF2, IRX2, JAG1, TOMM70, NRDC, DCAF7, IGF1R, YKT6, YWHAH, PAQR3, ANKRD28, MAOA, HUWE1, KLC1, COPRS, COL17A1, GLO1, PIEZO1, DDR1, POU2AF3, XPO6, TMEM39A, TRAF4, APLN, DYNC1LI1, DENND5A, ANK3, DHX15, DSE, WWC1, WDR89, OTUD5, UBE3C, PSMB1, TIMM21, CCDC125, TSR2, ARFIP1, TMEM38B, SLC5A1, TMEM106A, LRRFIP1, PRP4K, PHTF1, MYO6, FH, BUB1, ATXN2, PGAM5, CHD3, PSMA3, RPS6KL1, NF1, SACS, H2BC4, SSB, MPHOSPH6, CAAP1, TLE3, ADCY3, PSMD14, SETD2, ACAD9, MARCHF6, CDC25C, POM121C, B3GLCT, ASB1, SRXN1, LPAR3, ARFGAP3, IKZF4, ASCC3, ZNF701, ACSL3, BNIP1, KCNAB1, STOML2, ARPC2, DHCR24, ARID1B, TFDP1, YEATS2, PIWIL4, TRAF7, BCOR, GRIN3A, SET, GSDME, SETD6, SND1, MANF
Column: mmc2.xlsx-Table_S7_Hypo_ψ_DARO_vs_WT-Table_S7_The_hypo-ψ_genes_in_C4-2B_DARO_group_compared_to_C4-2B_WT_group

Paper: PMC13564067 (part 5 of 6)
